Gene lists read by software from the paper's tables and supplementary files (Rummagene). Names were converted to human gene symbols, whatever the organism studied; row order is not kept.

Genes (12): ADSL, ARG1, GAMT, DDC, PEX1, PAH, ASL, ASS1, OTC, ABAT, PEX7, GCDH
Column: 41598_2022_Article_10415.nxml--Disease_gene
Caption: Data used represent a meta-analysis of untargeted metabolomics plasma samples collected from previously reported studies5–**1**  Description of data and data sourcesADSLARG14ASL2DDCGAMTASS1ABATGCDHOTC17PAHPEX7PEX1Unknown68

Paper: PMC9023513
